Paper: PMC10917961
Source: Rummagene, which extracts columns of genes from supplementary tables. Genes are given as human symbols even where the study used another organism, and not in the table's order.

Column: Table_2.xlsx-Sheet1-Assay
Genes (77): ADA ARTN AXIN1 CCL11 CCL13 CCL19 CCL2 CCL20 CCL23 CCL25 CCL28 CCL3 CCL4 CCL7 CCL8 CD244 CD274 CD40 CD5 CD6 CD8A CDCP1 CSF1 CST5 CX3CL1 CXCL1 CXCL10 CXCL11 CXCL5 CXCL6 CXCL8 CXCL9 DNER FGF19 GDNF HGF IFNG IL10 IL10RA IL10RB IL12B IL13 IL17A IL17C IL18 IL2 IL20RA IL2RB IL33 IL4 IL5 IL6 IL7 KITLG LIF LIFR LTA MMP10 NGF NRTN NTF3 OSM S100A12 SIRT2 SLAMF1 STAMBP SULT1A1 TGFA TNF TNFRSF11B TNFRSF9 TNFSF10 TNFSF11 TNFSF12 TNFSF14 TSLP VEGFA

Column: Table_3.xlsx-Sheet2-Unnamed_0
Genes (26): ADA CCL13 CCL20 CCL25 CCL7 CCL8 CD274 CD5 CSF1 CST5 CXCL1 CXCL5 CXCL6 CXCL8 DNER FGF19 HGF IL33 IL6 IL7 OSM S100A12 SULT1A1 TGFA TNFRSF11B TNFSF12

Column: Table_4.xlsx-Sheet_1-Data1; Table_4.xlsx-Sheet_1-Data2
Genes (38): ADA AXIN1 CCL13 CCL19 CCL20 CCL25 CCL7 CCL8 CD274 CD5 CSF1 CST5 CX3CL1 CXCL1 CXCL5 CXCL6 CXCL8 DNER FGF19 HGF IL10 IL18 IL33 IL6 LIF LIFR MMP10 NRTN OSM S100A12 SIRT2 STAMBP SULT1A1 TGFA TNFRSF11B TNFSF12 TNFSF14 VEGFA
